Paper: PMC5461284
Source: Rummagene, which extracts columns of genes from supplementary tables. Genes are given as human symbols even where the study used another organism, and not in the table's order.

Column: fphar-08-00347.nxml--Gene
Caption: Linear regression analysis confirmed association of VKORC1-1639 A (P-value = 2.5**4**)  Summary of SNVs associated (P < 0.01) with warfarin dose requirements among Puerto Ricans using case-control association and linear regression analysesVKORC1CYP2C9CYP4F2FMO2CES2
Genes (5): CES2 CYP2C9 CYP4F2 FMO2 VKORC1
